Paper: PMC8438089
Source: Rummagene, which extracts columns of genes from supplementary tables. Genes are given as human symbols even where the study used another organism, and not in the table's order.

Column: 41467_2021_25260_MOESM4_ESM.xlsx-Fig_3B-Unnamed_0; 41467_2021_25260_MOESM4_ESM.xlsx-Fig_3B-GSE117735; 41467_2021_25260_MOESM4_ESM.xlsx-Fig_3B-GSE109010
Genes (69): ATP1A2, KCNMA1, DYSF, KCNN4, CHRNA9, SPOCK1, ATP1B1, ANO1, FSTL4, FBLN2, PITPNM3, SLC6A6, EHD1, VWA2, SLC1A2, FBN1, HSPG2, DGKG, SLC30A1, GABRR2, SLC26A9, ANXA8, RYR3, ANXA13, LTBP2, SLC1A7, KCNC4, AQP1, SLIT3, EGFLAM, MATN2, GABRE, S100A2, GRID1, NID2, S100A10, REPS2, RASGRP3, EHD4, EGFL6, MYL2, GSN, PAMR1, ITPR3, ACTN4, ANXA3, ABCC3, KCNE1, ANXA2, ATP8B1, SLC2A9, ATP2B4, HEG1, KCNH1, SLCO2A1, BMP1, SLC28A1, EGF, RPTN, KCNK3, SLC22A16, AGRN, CAPN2, CLDN4, ABCA1, LPCAT2, SLC16A12, SLC2A1, BEST1

Column: 41467_2021_25260_MOESM4_ESM.xlsx-Table_S1-Genes
Genes (491): MTF2, BRD2, CDY2B, JARID2, GMPS, SAP30, SMARCB1, PRMT7, DPF1, SIRT2, SUPT4H1, JMJD6, WDR5, SKIC8, ARID3C, ING4, MORF4L1, HINFP, MLLT6, INO80C, MBD5, CDYL, TADA2A, BCORL1, SUV39H2, NSD1, TAF10, SMYD1, NCOR1, DNMT3A, NRBF2, KAT2A, PHF13, YWHAB, PWWP2A, KANSL1, ACTL6A, MSL1, ACTR6, ARID3A, HELLS, ARID4B, CLOCK, TBL1XR1, ATXN7, TAF9, TDRD9, PHF14, PRMT1, MBD3L5, HDAC1, DOT1L, SMARCAD1, HLTF, BTAF1, BMI1, CBX8, EP400, HDAC8, BPTF, WAC, ACTR8, KANSL2, MTA2, NAA16, ZCWPW2, NUP98, CHD8, PHF23, BAZ2A, NAA15, PHF8, SIRT3, L3MBTL4, TRDMT1, DPF2, KMT2C, TAF1, RAD54L, SAP130, AIRE, ELL, PHF5A, TFDP1, PADI2, KDM4C, CHD7, KDM2A, GATAD2A, SIN3B, BRD9, EZH2, TET1, LCORL, MEAF6, KMT2B, CHORDC1, PCGF6, NCOA1, SMARCA5, RCOR3, KDM3B, CDYL2, PRMT5, FANCL, YWHAQ, ARID1B, PRAME, EAF2, NAA30, ING2, HSPBAP1, RUVBL1, NAT8, FXR1, UCHL5, KAT7, PHC1, ARID2, NCOR2, CBX1, ATXN7L3, KMT2E, KDM4B, PWWP2B, SMARCC2, TDRD10, ASPNAT, HDAC4, RAD54L2, ELL3, PHC2, LCOR, MBD4, MBD3L4, EAF1, USP16, LRWD1, JMJD7, SGF29, CRB1, DNMT3B, BRD7, MSL2, NAA40, SUPT16H, PHB2, MYSM1, DNMT3L, ARID1A, TET2, HDAC2, USP7, CHD5, DPF3, SETDB2, ARID3B, EMSY, TDRD6, PHF6, TBL1X, REST, HDAC7, ING3, RUVBL2, TFPT, PAXIP1, INO80E, SUPT3H, CHD1, MECP2, HDAC3, TRIM24, DR1, USP11, DMAP1, STK31, USP3, NAT9, PHF20, CCNT1, SMARCAL1, ACTR5, USP22, KDM4D, SETD1B, CBX6, FBXL19, SCMH1, GPS2, SIN3A, MBD1, AFF4, RBBP7, KMT5A, BAZ1A, GATAD2B, FBXO11, MRGBP, NOC2L, ASH1L, KAT2B, ING1, SIRT1, HMG20B, HDAC9, ATAD3A, HCFC1, UHRF1, CDC73, CARM1, PCGF5, JMJD4, RSF1, CXXC5, SMARCA2, SFMBT1, PHF10, RNF2, DPY30, MLLT10, USP21, SPHK2, SMYD4, ARID5B, PADI4, JADE2, INO80B, TAF12, JADE1, WDR82, SET, MCRS1, PHF21A, SUV39H1, UBE2E1, GTF3C4, AFF1, KANSL3, PHF20L1, HDAC11, POLE3, BRWD1, UTY, RBBP4, KDM5D, BLTP3A, SUZ12, KMT2A, BRPF1, EED, CHD9, MSL3, TDRD3, ING5, CBX2, CSNK2A1, RIOX1, L3MBTL3, MGA, WIZ, MLLT1, KDM5A, DDX59, NAA20, SAP18, MBD3L2, PHF1, L3MBTL2, CBX5, CBX4, PHC3, PRDM2, PRMT2, TAF1A, DNMT1, CRB2, SMARCD2, RING1, PCGF3, TAF5L, NCOA7, CDK9, MLLT3, PADI6, DCAF4, EHMT1, UBE3A, BRD4, PHF2, CHD4, KDM2B, PBRM1, CBX3, JMJD8, YEATS2, VPS72, NAT10, PRMT3, ATAD3B, TRRAP, E2F6, YAF2, SMARCD3, CHD3, ZZZ3, TTF2, SRCAP, KDM5C, PAF1, MAX, ASH2L, ATAD1, PADI3, YEATS4, KDM5B, ZBTB33, CECR2, SSRP1, MBTD1, NCOA6, BRD3, KAT5, KDM8, PRMT9, NAA50, HAT1, SMYD2, MBIP, YWHAH, SKP1, INO80D, TDRD7, ZNHIT6, HCFC2, EPC1, SCML2, RAD54B, SFN, SETD1A, ARID4A, PRMT6, RBBP5, L3MBTL1, EP300, YWHAE, PCGF2, KMT5B, FBXO10, RNF40, UHRF2, INO80, LEO1, ACTL6B, CREBBP, BRD8, PAGR1, KDM1A, PHF12, CSNK2A2, ZNF217, YWHAZ, RNF17, TET3, BRD1, SMARCC1, HDAC10, CDY1B, ZNHIT3, TAF6L, ZCWPW1, BAZ1B, ATAD2, BRDT, SETD2, SUDS3, SFMBT2, GLYR1, NCOA4, SUPT20H, CRB3, JADE3, CXXC4, NSD2, TBL1Y, ZNHIT2, PHF7, SIRT6, SMYD3, NCOA5, PRR15L, MTA1, CTR9, KDM7A, SUPT7L, MBD3L1, KMT2D, ZNHIT1, ATAD3C, CXXC1, SETD7, PHF11, KDM3A, NFRKB, SETDB1, BLTP3B, BAZ2B, NCOA3, HDGFL1, ATAD5, KAT6B, NSD3, TADA3, KMT5C, NRIP1, SND1, TDRD12, SMARCD1, NCOA2, CBX7, MBD3L3, KAT6A, CDK2AP1, SIRT7, CTBP1, SMARCA4, MEN1, UBE2A, KDM6B, MDC1, PHF3, POLD3, CENPA, SMARCE1, NAT14, HDAC6, ENY2, KAT8, TP53BP1, RNF20, RCOR2, JMJD1C, EZH1, PRMT8, ERCC6, SMYD5, CHD2, ANP32A, EHMT2, UBE2B, BCOR, ZBTB4, WDR48, KDM4A, ELL2, PADI1, TDRKH, RTF1, KDM6A, NSL1, PHF19, TDRD1, MBD6, RCOR1, TDRD5, MBD2, CHRAC1, CHD6, MORF4L2, KDM1B, DZIP3, SIRT4, BRPF3, CTBP2, MBD3, SMARCA1, AEBP2, YWHAG, TADA1, SUPT5H, ATRX, MTA3, FXR2, NAA60, SIRT5, ZBTB38, PHF21B, HDAC5, PCGF1, RYBP, ARID5A

Column: 41467_2021_25260_MOESM4_ESM.xlsx-Table_S2-SCCOHT-1_A4_Ca2__related_genes
Genes (359): SLC26A9, SCN2A, EPDR1, LPCAT2, S100A5, EHD2, MAN1A1, DNASE1L3, KCNQ3, SLC11A1, CDH24, CACNB4, NECAB1, SULF2, NELL1, ATP8A1, RHBDL3, SLC4A4, KCNK1, CHRNA9, PCDHGC5, SLC1A2, CIB1, NID2, SFXN5, PRRG4, SLC6A6, MYL9, DLL1, CACNG6, SHROOM2, ANXA9, SCN4A, ABCC3, REPS2, ADAMTS8, ACTN4, LRRC38, SLC28A1, CABP1, CASQ1, KCND3, EGF, KCNQ5, SLC38A3, S100A14, ANXA10, DGKG, CPNE6, FBLN2, OCM, CLDN4, CACNA1E, HPN, ANO4, LRP1, PITPNM3, SYT1, DYSF, MYL7, ARSA, SLC22A13, CDH16, KCNF1, SLC44A1, TRPV2, CAPN8, GABRA2, SLC6A17, DUOX1, ABCC2, KCNAB1, KCNC4, SFXN3, RAB44, PADI6, LRRC8C, EPS15, CACNA1G, CLSTN2, EGFL6, DNER, NOTCH4, CBLB, VCAN, NCS1, RASEF, SLC16A2, SLIT3, TGM3, SCN5A, CIB4, KCNG1, FXYD3, HMCN1, SLC20A1, SLC2A9, LRP1B, S100A4, FXYD4, CACNA1D, RET, TRPC3, ENPP1, NOTCH2, SCNN1B, S100A16, EYS, PLCZ1, GRIN2A, CAPN3, S100A13, FSTL1, EHD1, DGKA, SLC51A, ANKH, SLC16A1, KCNE1, S100A2, KCNMA1, KCNK3, PDE2A, DUOX2, EFHC2, SLC6A7, SLC45A2, THBS1, ITPR2, ACTN1, ANXA3, CATSPER1, SLC6A3, CALB2, CUBN, ATP1A4, CALHM1, CDHR4, C1R, ABCA1, TPM4, CACNA1S, ANXA8, LTBP1, SLC9A9, KCNK12, SLC3A1, GCH1, TMEM37, SNCB, SLC22A16, SCNN1A, SLC4A9, LOXL2, NPNT, DST, SLC13A2, CALML3, SLC37A1, SLC6A15, ANXA2, MYL4, SLC8B1, SGCA, PLCH2, CNGA3, SLIT1, ADGRE5, SLC18A3, CDHR2, PLS1, SPOCK1, BEST1, PCDH11X, KCNK9, DLK1, MYL2, RASGRP1, FSTL4, CEACAM1, SLC6A4, CAPN14, CLGN, PRSS3, SLC4A1, GSN, PCDHA10, RHBG, GJB2, MGP, JPH2, MATN2, SLC12A3, NOX5, RGN, ASIC2, KCNE5, SLC30A1, PLSCR4, SPOCK2, S100A6, RASGRP4, LTBP3, SLC37A2, LPL, KCNIP2, NIPAL4, SLC6A9, CACNA1I, ATP8B1, APOL1, MMP12, EGFLAM, VWA2, FAT3, UMODL1, SLC26A8, ASPH, PKDREJ, KCNN4, HSPG2, SMOC1, EDIL3, PCDH12, CACNA1C, PPP3CA, CDH2, CLSTN3, SLC9A1, SLC38A4, FBN1, SVEP1, HMCN2, KCNK5, CRACR2B, ATP2B1, S100A3, ALOX15B, AQP1, MCTP1, NIPAL1, CALM2, CLEC3B, SPARC, RCN3, CLCN1, P2RX6, SLC19A2, SLC34A2, VSNL1, CLCA2, ITPR3, HPCAL1, SLC22A4, THBS2, RPTN, GABRQ, ATP1A2, MATN4, CALN1, SLC5A1, SLC5A3, CAPN11, SLC36A2, SLC13A4, ATP2B4, CDHR1, MYL10, NKD1, SLC51B, FBN2, SLC34A3, SLCO2A1, GNPTAB, ADGRV1, ANXA13, FAT2, CRB2, GRID1, S100A9, EHD4, ANO1, THBD, PLCB4, SELL, SLC2A1, KCNA10, PCDH20, TTN, PLS3, PKD1L1, SLC28A3, SLC9A7, CABP4, SLC45A3, HTR3C, CRTAC1, RASGRP3, CFTR, GABRR2, PAM, S100A10, MAN1C1, JAG1, SLCO2B1, S100A1, EFHD2, MYO5A, CLIC4, LTBP2, HEG1, PCDHA2, AZIN2, PAMR1, CCBE1, ATP2B3, MEGF6, OTOP2, SLC16A12, GABRE, ATP1B1, SLC1A3, BMP1, HPCAL4, ENPP2, SLC8A3, GRIN3A, CAPN2, CIB3, TRPC6, SLC7A4, KCNK13, PADI4, LRRC8E, SCUBE3, OIT3, SLC30A3, P2RX1, PLA2G4A, ANO2, SLC7A8, KCNH1, SLC1A7, TRPA1, SLC22A3, PLCD4, RYR3, PADI3, FBLN5, DGKB, ADGRE2, GRIA1, ANO9, SLC6A20, EDEM1, TRPM2, SLC22A5, AGRN, PKD1L2

Column: 41467_2021_25260_MOESM4_ESM.xlsx-Table_S2-BIN-67_A4_Ca2__related_genes
Genes (343): PDE2A, SLC22A14, SUSD1, CAPN2, ALOX15B, CDC50B, PLCD4, PKD2L2, SLC23A1, SLC13A1, ATP2B4, DLK1, SLC39A4, LRRC8D, HPN, SLC12A3, LPCAT2, CLIC3, SLC37A2, TMEM37, CHRND, ATP8B1, THBS4, ATP6V1B1, BSND, MAN1C1, ANXA8, CACNA1G, ADGRL4, TRPM2, FSTL4, NIPAL4, SLC22A1, MMP12, AOAH, ATP1B2, MYL3, TTYH1, SPARC, SCUBE1, EHD4, ANO9, SLC6A2, ACTN1, BEST2, SLC16A12, CASQ2, ATP1B1, PCDHA11, S100A13, SELP, S100A5, SCNN1G, F10, ANO1, MYL9, ANXA13, SLC22A4, ADAMTS8, PLSCR4, SMOC1, SVEP1, S100A10, LRRC38, DGKA, HTR3C, FXYD3, CACNG7, S100A2, AZIN2, CNNM4, SLC22A16, SLC9A3, MEGF6, SLC4A11, MYL11, SLC25A29, DUOX1, VIL1, LTBP3, SLC31A2, ANXA4, KCNJ12, VWA2, HTR3A, KCNJ16, SLCO3A1, GSN, AQP1, SLC2A9, LRRC8E, PCDHGB7, BMP1, THBD, KCNK1, EFCAB12, RASGRP3, PCDHGC4, KCNIP2, NOTCH3, MYL2, SLC25A42, S100A14, RASGRP4, SLC1A2, P2RX7, SLCO2A1, CATSPER1, KCNA4, P2RX3, KCNAB2, OTOF, ATP1A2, SLC2A1, NOX5, CLIC5, S100P, S100A16, SLC28A3, SLC6A4, GJD3, SLC2A10, DHH, EGF, SLC26A8, CNGB1, PKD1L1, DLK2, DGKG, SLC16A8, GRIN2C, TRPV4, PCDHAC2, TTN, CLCA1, PITPNM3, CLCA2, SLC17A2, SLC6A6, PADI4, CLCNKA, CLSTN2, SLC7A4, ANO6, CLIC4, CDH24, CAPN8, TNNC1, S100A3, PKD1L2, CALN1, KCNH1, AGRN, KCNC4, SLC5A1, FBLN5, KCNE1, P2RX6, KCNE5, CAPN11, FBN1, CAPN14, ACTN3, PCDHA13, MGP, ATP1A1, PADI3, CHRNA9, ANO2, NID2, PLCB2, TGM3, SLC1A7, NIPAL3, SLC6A12, GRID1, PADI2, ASIC2, CPNE6, PCDHGC5, GABRE, SCN4A, APOL1, SLC44A2, ATP2B2, NOTCH1, FLG, KCNQ3, SLC28A1, OCM, CDH23, SLC13A3, CRB2, SLC22A7, CAPN9, CALHM1, CIB3, SLC51A, SGCA, PAMR1, CLCN1, SCUBE2, EGFLAM, MASP1, PCDHA12, PCDHB4, AIF1, SLC13A5, HEG1, HSPG2, GRIN3B, SLC5A9, SLC13A4, KCNA10, GABRR1, ABCC3, ANXA1, SLC6A19, MFSD2A, ITGAV, CEACAM1, ITLN1, JPH2, PITPNM2, CHRNE, SLIT3, KCNK3, FAT2, SLC10A6, HMCN2, CAPN12, CLDN4, ITPR3, CACNA1S, DYSF, CRNN, PKDREJ, OC90, SLC7A8, REPS2, SLC30A1, DLL4, KCNK10, PRF1, NID1, ACTN4, GABRR2, RYR1, NECAB2, EHD2, SLC5A5, DNASE1L3, S100A9, SCNN1B, CABP4, LRRC26, F7, FBN3, CACNA1E, RPTN, SCNN1A, EEF2K, PCDHA10, LRRC55, KCNQ4, CRELD1, SLC52A1, CASQ1, PCDH1, PCDHB15, VWCE, CRTAC1, PCDHGA10, MYL7, CDHR4, CACNG6, CAPS, CNGA3, ANXA3, PCDHAC1, SLCO2B1, SLC16A3, DAG1, CAPN3, KCNJ8, CACNA1I, EHD1, ADGRE1, S100A4, KCND3, ABCA1, S100A11, SLC26A4, SLC26A9, MYL4, CACNA2D4, CLEC3B, P2RX1, PCDHGA12, KCNB1, SMOC2, ZACN, EGFL6, SPOCK1, SLC12A2, TTYH3, CDH16, SLC51B, SLC38A3, FXYD4, FSTL1, ATP2B3, ANXA2, GABRP, SULF2, GAS6, SLC18A3, KCNJ5, SLC6A3, FBLN2, GRIA1, RYR3, ANO4, KCNK6, KCNN4, SPOCK2, GRIN2B, TPO, ENPP2, LTBP2, BEST1, MYL10, MATN2, KCNMA1, PADI1, SLIT1, S100A1, NAALADL1, SLC6A20, ANXA9, HRC, KCNAB1, MATN3
